Paper: PMC5561458
Source: Rummagene, which extracts columns of genes from supplementary tables. Genes are given as human symbols even where the study used another organism, and not in the table's order.

Column: v1.xml-Table_1-Genesymbol
Genes (12): BRCA1, BRCA2, CBS, CDKN2A, CHEK2, MRE11, NAGLU, NBN, PKLR, RAD50, SCN5A, UBE2I
